Paper: PMC8198339
Source: Rummagene, which extracts columns of genes from supplementary tables. Genes are given as human symbols even where the study used another organism, and not in the table's order.

Column: cancers-13-02727.nxml--Protein
Caption: of the phospho-MAPK array, the identified sites, and their biological significance is shown in **Table 1**  Table of phosphorylated proteins identified by mass spectrometry in the EVs isolated from CTCs with active site identified and biological significance of the site in protein signaling pathwaysCRAFBRAFMEK1AKT1ERK2RSK2YAP1
Genes (7): AKT1, BRAF, MAP2K1, MAPK1, RAF1, RPS6KA3, YAP1
